Source: Rummagene, which extracts columns of genes from supplementary tables. Genes are given as human symbols even where the study used another organism, and not in the table's order.

Genes (302): RNASEH2B, PHLDB1, MRRF, RIMKLB, ZFAT, ZNF717, NEURL4, RPUSD4, PIGU, TYW1, ASAH1, TMBIM6, ALDH3A2, CLOCK, HNRNPC, HNRNPDL, PSMD7, CEP120, ZC3HC1, UGP2, CLN3, ARFIP2, PSMA7, HSPA9, DPP9, RMP64, FAM114A1, MTUS1, NAT1, PROSER2, INTS14, MYL6, ST6GALNAC1, SLC52A2, MOCS1, IAH1, APBB3, PRR5L, SNX8, RPL36A, MRPS16, GGT5, PDK3, SMARCE1, REXO2, LEPROTL1, ETV1, SNAP47, VCF1, MBD1, MOGS, LRPPRC, PKM, MORN2, OCIAD2, SQSTM1, HIVEP3, MIF4GD, TOGARAM1, ZNF821, EIF4A1, TRIQK, LETMD1, SLC20A2, KRT18, PREPL, MLH1, KCTD20, COL4A6, CORO1C, CTNND1, ELF2, DDX3X, H2AC6, IRAK4, KLHL42, MXD3, FIRRM, REXO5, AKT2, ARVCF, EPS15L1, DARS2, SUPT20H, ZNF23, MECR, TCF12, GUCD1, SNX18, SMARCA2, SNU13, PPP1R9A, SHMT2, HDDC3, RPL11, CARHSP1, WDR1, NAA38, SRSF10, SLC29A2, MTA1, TEP1, H1-3, SPX, MFSD8, HSP90AA1, AURKA, AKIRIN1, B4GALT2, TACC2, VCL, OSBPL9, ZSCAN29, HSD17B4, SLC25A3, SLC24A1, STK33, TCTN1, EPB41L1, TNIP1, HMGB3, CSNK1G3, TBC1D7, SCAMP3, CTNNB1, SPG7, SFXN3, ARIH2, CEPT1, TCF7L2, MED23, GRB7, SLC37A4, SLC67A2, HDAC6, DPF2, ELOVL1, ENOSF1, LARP4, XPO5, CYB5B, RTTN, ARFGAP2, CHD8, PRKAG1, H3C4, ALDH7A1, CANT1, RPL17-C18orf32, GUSB, TARDBP, RPL10A, INTS8, BORA, NIT1, RPL27A, RHOT2, NACA, THEMIS2, PACSIN2, PTAFR, RALGDS, RSRC1, RBFOX2, DDIAS, CDS2, PRKCSH, CEP57, SLC26A11, PCDH18, EFHC1, ATL3, INPP1, WDSUB1, SMIM7, ZNF83, CALM1, DDX5, RPL9, DIS3L2, GCH1, PMS1, RPS3, VMA21, PPP4C, RAVER2, RNF4, MME, HDDC2, HSPE1-MOB4, PDCD6IP, RPS27L, PHRF1, CBS, RNF13, MYO1C, ACO1, POLR3H, UIMC1, PCBP4, SAMHD1, AOPEP, ERCC2, ARL6IP4, PITPNM1, ZNF655, ME2, CDIN1, FAS, DSN1, SF3B4, ARID4B, ST3GAL3, R3HDM2, NARS1, HTRA2, ANAPC11, SRSF2, CD9, ANKRD11, NDE1, HSPA1B, BBC3, PDLIM2, H3C11, STX1A, SERF2, EYA1, MIB2, SACS, IRF3, NRSN2, WNT5A, ADAR, MITF, RAB43, TCF4, WDR4, APP, NDUFAF8, FASTK, CETN3, FAM53B, SKIC8, SWT1, FDFT1, ZNF268, H4C9, VPS28, MROH1, TRIP13, SLC39A9, YPEL5, DDOST, GPATCH2L, CDH1, ANTXR1, SNRPD2, CLDN11, CBLB, ATP5F1D, MAP3K20, B3GALNT1, TPT1, AKAP8L, TMC6, NDUFC1, GTPBP2, CASP7, CIZ1, IST1, THOC1, FAM193A, NDUFS1, RNASEH2C, TMEM161B, NUSAP1, ARPP19, IFT80, ETFA, FGFR1, CD81, DHPS, ELOC, FAM50B, ST7, OCIAD1, HSPA8, KRIT1, GALNT2, GOSR2, NT5C3B, CLDN12, MAP4K4, ELP5, LIN54, SRSF5, SLC38A2, ST7L, H2BC11, ACTB, PREB
Column: 42003_2020_1118_MOESM3_ESM.xlsx-Supplementary_Data_1-Unnamed_1
Caption: cellular changes due to programmed cell death. The transcriptomics analysis shows differential expression of 88**1**  Supplementary Data 1–15

Genes (306): CALM1, MTA1, ST7, TEP1, HDDC2, SRSF5, MXD3, PREPL, DHPS, AKIRIN1, MECR, RAVER2, PPP4C, SLC52A2, ME2, NEURL4, MOCS1, FAM193A, IRF3, PACSIN2, PSMA7, SNX8, FIRRM, ELOVL1, DDOST, ANAPC11, HTRA2, DIS3L2, ACTB, VMA21, DDX3X, UIMC1, B4GALT2, WDR4, AKT2, THEMIS2, QARS1, TCF7L2, PRKCSH, OCIAD1, GGT5, VPS28, DDX5, ATL3, SRSF10, HNRNPDL, PMS1, PCBP4, MME, APBB3, PHLDB1, RPS27L, KRIT1, LRPPRC, NUSAP1, SLC26A11, CBLB, WNT5A, BBC3, MORN2, NT5C3B, CD81, H3C4, NOTCH2NLC, CTNNB1, RPL11, CANT1, SERF2, MITF, ELF2, SMARCA2, NDUFAF8, POLR3H, FAM50B, SNRPD2, ETV1, NARS1, OCIAD2, RMP64, MROH1, APP, ZNF717, ELOC, TRIP13, ARVCF, ST7L, HSPA9, SACS, RPS3, OSBPL9, ARPP19, TYW1, WDSUB1, IRAK4, CDS2, TCTN1, PSMD7, KCTD20, ADAR, KLHL42, RNASEH2B, RNASEH2C, CEP120, LARP4, CDH1, CLDN12, ZNF23, NAT1, DSN1, HSD17B4, FDFT1, MLH1, MYL6, PCDH18, ZNF821, GCH1, H3C11, NIT1, AOPEP, GTPBP2, ZNG1C, TMC6, DPF2, SLC25A3, RAB43, TOGARAM1, RPL17-C18orf32, IFT80, MIF4GD, EYA1, RPL9, ETFA, GRB7, SLC24A1, B3GALNT1, ZC3HC1, AKAP8L, RPL36A, PDCD6IP, CLOCK, PRKAG1, CYB5B, PTAFR, MOGS, SPG7, LEPROTL1, HNRNPC, VCL, MTUS1, SEPTIN9, MAP4K4, AURKA, COL4A6, FAS, ELP5, ARID4B, SMIM7, RALGDS, CARHSP1, WDR1, DDIAS, RBFOX2, HSPA8, ERCC2, STX1A, SPX, GOSR2, TMEM161B, MBD1, THOC1, ARL6IP4, ASAH1, TARDBP, ZSCAN29, PDLIM2, MRPS16, LIN54, PITPNM1, FAM53B, SNU13, ARFGAP2, FASTK, SLC37A4, TACC2, TCF12, SQSTM1, CSNK1G3, UGP2, INTS14, ALDH3A2, ST3GAL3, CASP7, CETN3, PREB, SF3B4, YPEL5, CTNND1, SKIC8, MED23, ANKRD11, H2AC6, ARFIP2, SUPT20H, RNF13, CHD8, PHRF1, NRSN2, PRR5L, NDE1, MFSD8, PROSER2, EPS15L1, CEPT1, RNF4, TMBIM6, IAH1, ATP5F1D, CLN3, NAA38, SWT1, GALNT2, H4C9, TCF4, SCAMP3, CD9, EIF4A1, SMARCE1, SNX18, HSPA1B, PPP1R9A, PDK3, NDUFS1, VCF1, ANTXR1, HDAC6, ALDH7A1, SHMT2, SRSF2, DARS2, ZNF268, REXO2, CDIN1, ZNF83, KRT18, HSP90AA1, STK33, TRIQK, RPUSD4, SLC38A2, ZNF655, SLC20A2, ACO1, CORO1C, TPT1, NACA, INTS8, SAMHD1, BORA, HDDC3, DPP9, EPB41L1, LETMD1, R3HDM2, ZFAT, TINF2, ST6GALNAC1, SLC39A9, FGFR1, PIGU, CLDN11, SLC67A2, RPL27A, H2BC11, RHOT2, NDUFC1, PKM, IST1, REXO5, HSPE1-MOB4, MYO1C, SLC29A2, RPL10A, SFXN3, GPATCH2L, XPO5, RSRC1, TNIP1, CIZ1, ARIH2, MRRF, INPP1, GUSB, FAM114A1, RTTN, RIMKLB, GUCD1, EFHC1, H1-3, HMGB3, MIB2, CBS, CEP57, MAP3K20, HIVEP3, ENOSF1, SNAP47
Column: 42003_2020_1118_MOESM3_ESM.xlsx-Supplementary_Data_1-Unnamed_2
Caption: cellular changes due to programmed cell death. The transcriptomics analysis shows differential expression of 88**1**  Supplementary Data 1–15

Genes (462): MIER3, ZNF74, HMBS, ZNF608, EPS8, FOS, ADD1, NCOR2, ATP2A2, ZFYVE19, ZNF12, HBEGF, ADCY7, SRPK1, ZNF227, RPS3, ZCCHC7, TRRAP, TGIF1, VPS8, DTWD1, GRAMD1B, EIF4A1, LAMA3, IFRD1, ZNF597, CDK8, ACSL3, KLF6, EIF4G1, PNP, ABL2, ATXN1L, TIMM44, SDHA, MIA3, KANSL2, NUB1, SDHB, TRIM25, TMEM209, SIPA1L1, HARS1, ZNF589, NCOR1, HMGXB4, BRD8, PPT1, VEGFA, MTSS1, AGO2, FBXO3, THRB, CD164, LIFR, GNAS, ATOSB, CDK6, TCF4, NADK2, ABCC4, SNAP47, SPTBN1, CSRNP1, OGFR, UBE2D3, UBALD1, SOWAHC, LIF, DDX3X, KLF5, SF1, EIF4A2, MCFD2, CSRP1, NT5C3A, SRSF5, MON2, CTCF, CCNG2, ATP6V1B2, APOLD1, ZNF761, DNM1L, AP5Z1, TWNK, PDPR, PRICKLE1, BAG1, FBXL4, NFIC, KRT18, IER3, RIF1, RPS15A, FN1, LRRC58, COL12A1, AKT2, POMT1, KIAA1671, U2AF1, SYTL4, GRB10, RPS7, ZNF699, SPRY4, HDAC5, IL17RC, LDLR, AMD1, MSL3, SERHL2, PRKAR1A, METTL18, LOC102724594, BLTP1, CDC123, LAT2, EREG, CLUH, NOMO2, SLC37A4, MDN1, SLC4A7, BPTF, ZFYVE26, ARNT, NKRF, RPAP1, OTUD3, ARHGEF9, MITF, ITGB8, FUS, ITGAV, MYO9B, SLC16A7, AHCTF1, GNL2, HAPSTR1, NT5DC3, ANKRD11, NACC2, EWSR1, KRI1, FAM47E-STBD1, NPIPB5, CHD8, DCAF13, BEST1, TUFT1, ATG16L2, ANXA1, ARPC5L, PCF11, BCL2L11, POLR3H, PARP6, MAPKAPK3, IRGQ, DUSP7, HIF1A, G3BP1, S1PR3, SH3BP4, RNF103, DDX5, RNMT, DEXI, PDE8A, ZXDC, FYCO1, RPTOR, APBB2, PHRF1, MAPK11, CALD1, TP53BP1, MAFG, RRAGD, GPR161, ZNF418, ATG2A, SFPQ, IFIH1, TBC1D14, SACS, MXI1, ATP5PB, AGL, ZC3H11A, SETD6, TRIM11, COL4A6, VANGL1, FGFR1, TSNARE1, KTN1, TLR4, ATOSA, ALPK1, PALM2AKAP2, EFHC1, CAPRIN1, NCOA2, GOPC, SLC37A3, SFXN3, ZNF714, ZMYND8, ARMCX2, COL17A1, LAMB1, FOXK1, ZFP1, HEXB, SFT2D2, UBN1, PARD6B, CEP78, CHD3, GIGYF2, MDM4, BAZ2B, NOTCH2, EIF1, ZNF682, HNRNPH1, INTS6, SEMA3F, RSRP1, ZMYM5, LNPEP, TAF1, BRD2, NOC3L, PLEC, PFKFB3, WDFY2, DOP1A, DDX17, SRCAP, TADA3, ENC1, SLC25A25, ATRX, GTF3C2, PHF11, SPG7, ZNF644, RAB43, POMK, CLTCL1, ZFYVE27, JAG1, ZC3H12C, CPT1B, BSDC1, DSN1, MYC, MRPL42, ACTN1, PIGN, AKIP1, ECPAS, FKTN, PTPRU, SENP6, CLDND1, ALDH3B1, TMEM230, ZNF573, C2CD2, WNT5A, ADM, PDXK, CAMSAP1, GUF1, RSRC2, CABIN1, SYNE2, ACACA, ZNF791, NIN, SLC25A44, TRIB1, MIGA1, ABLIM1, TUBA1B, ZFAND5, ZHX3, ZC3H12A, CAMK4, TAOK2, GCH1, NABP1, ZNF45, TTLL5, NUCLEOLIN, GBA2, FTH1, KIF13A, TOR1AIP2, KBTBD8, MECP2, ST3GAL5, MXD1, ALDH1L1, ACSS2, MOB3C, GFM1, SLC25A37, DYNC1H1, CBL, MLH1, EPS15L1, KDM2A, JUN, EIF4G2, BLM, NFKBIZ, BTBD7, NOL8, TRA2B, HELZ, HUWE1, ZNF721, FOCAD, LRRFIP1, CBX6, IPO5, SLC7A11, ZBED6, YAP1, CUL4A, ZNF451, ZNF264, BRD1, YBX3, CLK1, CAD, GORASP2, CELF1, THSD4, MTAP, SVEP1, WDR44, DUSP2, SLC3A2, SLC38A2, LUC7L3, PEX26, EYA1, LIG4, PPFIBP1, NXF1, SIPA1, DNM2, NPRL3, DCUN1D5, SEC31B, ITGA3, CHD4, C5orf24, TNRC6B, POLM, ACTG1, HIPK2, NFATC3, SRRM1, SIRT7, AMPD2, RRBP1, SLC38A12, PPIP5K1, NFAT5, SLC25A32, CHORDC1, FSD1L, PDLIM2, RO60, WDCP, BBX, CALM2, HNRNPU, SLC7A2, GLG1, TGOLN2, ARL5B, NEDD4, KAT7, ZBED1, PEAR1, KLHL21, KAT6A, CYB561D1, COL5A2, HERC2, SRGAP2, SLC16A3, PHKA1, ZBTB41, CTNNB1, SPG11, SDCBP, NSD1, DGKH, CCNL1, SEMA4F, SLC16A6, ZBTB43, RWDD1, CPLANE1, MAP3K11, SSR1, AHNAK, USP22, TENT5A, RPS17, PMAIP1, BRCA1, BTRC, BIVM, ASB1, POU2F1, MACF1, NEDD1, AGPAT3, CANX, GTF2H3, LYPLA1, YAF2, NEK6, SREK1, NF2, NLRP2, AHNAK2, SUN1, TPRA1, DPP8, ITPKB, NLRP1, USP19, XIAP, ATAD3A, ARHGAP23, INHBA, FGF2, OGFRL1, ITPRIPL2, CDK5RAP3, COG4, SNAI1, ITPRIP, ADGRG1, PANK3, AIRIM, FLRT3, OSBPL2, NSD2, ZNF296
Column: 42003_2020_1118_MOESM3_ESM.xlsx-Supplementary_Data_2-Unnamed_1
Caption: cellular changes due to programmed cell death. The transcriptomics analysis shows differential expression of 88**1**  Supplementary Data 1–15

Genes (462): SREK1, CDK6, NFIC, CANX, AGO2, MTSS1, FOCAD, TBC1D14, CPLANE1, SEMA3F, FOXK1, SYTL4, CELF1, AMD1, GNL2, THRB, TUBA1B, ZNF418, HUWE1, TWNK, LIG4, KIF23, RSRC2, OGFRL1, KANSL2, PEX26, UBALD1, PMAIP1, NEDD1, AHNAK2, CDC123, BTBD7, MCFD2, PPFIBP1, IFIH1, FYCO1, PRICKLE1, FAM47E-STBD1, IPO5, ABCC4, ZFYVE27, GTF3C2, MDN1, NOL8, MSL3, BCL2L11, ST3GAL5, GFM1, ZNF264, CDK5RAP3, ZHX3, BLM, FLRT3, TRIB1, HBEGF, KLHL21, ITGA3, DYNC1H1, PRKAR1A, ATXN1L, ATRX, SRCAP, NFKBIZ, ZNF45, ZNF608, ARL5B, SVEP1, TNRC6B, ATOSA, ZBTB43, HARS1, CHORDC1, SRSF5, EIF4A2, POMK, BIVM, NLRP1, CYB561D1, GOPC, EWSR1, CSRP1, FGFR1, KIAA1671, KTN1, COL17A1, RRBP1, GNAS, SETD6, BLTP1, ANKRD11, LRRFIP1, ACSS2, KRI1, MLH1, ZNF296, EREG, TLR4, SLC25A25, KDM2A, NUB1, SH3BP4, SLC16A6, SYNE2, CAD, POU2F1, TMEM230, NABP1, SIPA1L1, IFRD1, TRIM11, NXF1, AP5Z1, AHCTF1, IRGQ, SEMA4F, SLC16A3, TAOK2, TUFT1, ZXDC, SACS, INHBA, MYC, IER3, PHF11, SPTBN1, GORASP2, PNP, USP22, NSD1, SLC4A7, WDCP, VPS8, PLEC, RAB43, TADA3, ARNT, CDK8, BAG1, JAG1, PPIP5K1, TRIM25, SDHA, NCOR2, USP19, ACSL3, NEK6, SLC7A2, CBX6, MRPL42, DNM1L, PDE8A, MAFG, RPTOR, LNPEP, YAP1, ALPK1, BRD8, CHD3, SLC37A4, JUN, CALD1, KAT6A, CLDND1, ADGRG1, ARHGEF9, ADCY7, PDXK, RO60, WNT5A, METTL18, PARP6, CD164, TSNARE1, MAPK11, ZFAND5, SFXN3, RPS17, COL4A6, SDCBP, PHRF1, PDLIM2, KAT7, TGOLN2, NOC3L, RWDD1, ARHGAP23, BSDC1, TRA2B, ECPAS, ALDH1L1, PDPR, SPG7, RNMT, NOTCH2, DUSP2, ATOSB, SUN1, ABL2, POMT1, PTPRU, PIGN, LYPLA1, HMBS, RPAP1, EIF4G1, DCAF13, PALM2AKAP2, ADM, PARD6B, RRAGD, LIF, TMEM209, DDX5, FBXL4, YBX3, HEXB, LUC7L3, GBA2, UBE2D3, SNAI1, ZBED6, SENP6, DDX3X, NCOA2, SEC31B, KRT18, SSR1, HNRNPH1, ZNF597, CEP78, HMGXB4, ANXA1, SPRY4, ARMCX2, SIPA1, DEXI, TCF4, MITF, SLC25A32, FN1, YAF2, MIER3, OTUD3, MACF1, NFAT5, NKRF, SRRM1, NACC2, SNAP47, CABIN1, CTCF, U2AF1, ACTN1, ZNF761, ZCCHC7, MYO9B, ADD1, BRD2, MOB3C, ITGB8, BTRC, DCUN1D5, HERC2, LIFR, DGKH, PPT1, POLM, CHD4, MTAP, ZC3H12C, ZFP1, TRRAP, SRPK1, ZNF699, HIF1A, AGL, GLG1, ZNF714, GIGYF2, RPS15A, GPR161, SF1, PANK3, LAMA3, RNF103, CSRNP1, THSD4, EFHC1, AKT2, VEGFA, NSD2, KLF5, TTLL5, NIN, SLC37A3, SLC16A7, SDHB, GRB10, POLR3H, CALM2, VANGL1, ATAD3A, SLC3A2, ATP6V1B2, ALDH3B1, NLRP2, ARPC5L, SPG11, ZNF573, TIMM44, ZBTB41, BPTF, LOC102724594, CTNNB1, DUSP7, NUCLEOLIN, WDFY2, CCNL1, MDM4, NPRL3, ZNF451, EYA1, FGF2, SLC7A11, ACACA, CAMK4, MECP2, INTS6, MXI1, ZNF12, CUL4A, MON2, ZNF791, ATG16L2, FTH1, XIAP, ZNF721, GRAMD1B, NT5C3A, NF2, BEST1, COG4, GCH1, S1PR3, SLC38A12, EIF4G2, SRGAP2, TENT5A, APBB2, ZNF682, MIGA1, BAZ2B, CPT1B, RSRP1, COL5A2, ATP5PB, SOWAHC, ZNF644, ITPRIP, SIRT7, WDR44, UBN1, LDLR, CAPRIN1, TOR1AIP2, ATG2A, ACTG1, ENC1, DPP8, C5orf24, LAT2, PEAR1, MIA3, ZFYVE26, GTF2H3, HNRNPU, MAPKAPK3, EIF1, PHKA1, ITGAV, ITPRIPL2, RIF1, AMPD2, ZMYND8, DNM2, ITPKB, HAPSTR1, NT5DC3, BBX, SLC25A44, SLC38A2, HDAC5, BRCA1, FSD1L, FKTN, NCOR1, LRRC58, MAP3K11, GUF1, CBL, SERHL2, SFPQ, OGFR, SLC25A37, OSBPL2, PCF11, DSN1, HELZ, FBXO3, ABLIM1, ZBED1, RPS3, EPS8, AKIP1, IL17RC, CLK1, CCNG2, ZMYM5, ATP2A2, EPS15L1, FOS, DTWD1, DDX17, NPIPB5, CLTCL1, RPS7, SFT2D2, ZFYVE19, TPRA1, KBTBD8, PFKFB3, AHNAK, MXD1, ZNF74, CLUH, C2CD2, DOP1A, LAMB1, KIF13A, AGPAT3, ZNF227, KLF6, TAF1, FUS, AIRIM, ZC3H12A, TGIF1, NFATC3, NADK2, CHD8, COL12A1, BRD1, APOLD1, ZNF589, TP53BP1, ZC3H11A, NEDD4, HIPK2, CAMSAP1, ASB1, EIF4A1, G3BP1
Column: 42003_2020_1118_MOESM3_ESM.xlsx-Supplementary_Data_2-Unnamed_2
Caption: cellular changes due to programmed cell death. The transcriptomics analysis shows differential expression of 88**1**  Supplementary Data 1–15

Genes (654): NCAPD2, NSD2, MOB3C, MX1, TPRKB, YAP1, GYS1, KDM4C, SCYL1, POLG, XRCC2, GLS, RAB5C, RETSAT, PNO1, CREB1, SMARCD3, EZR, MRPL3, PRORP, TPM3, RANBP3, CEP128, COG2, PRMT5, MICU1, GNB2, IPO5, POLR3E, LOC102724594, NOP2, MYLK, EFTUD2, WASHC3, CDKAL1, PTPRF, REXO4, HNRNPA1, ZC3H7A, MAIP1, KIDINS220, PDE4D, MCU, RPL17, MRPL4, ABCE1, DNPEP, POR, ELF2, AIRIM, ARFGAP2, CIAO3, FLII, PCCB, SRP72, EI24, CSTF1, ABHD12, NFE2L2, KLF16, KIZ, SFXN5, ARHGAP26, TSPAN5, CDC45, CLIP1, IFITM2, MDN1, CTNNA1, PAM, MARK3, C1QBP, ZNF624, PPT1, DDX23, EIF4G1, CLCN7, COL4A6, STK11IP, GDI2, INTS13, NUP93, RIC8B, SPIDR, MOGS, FBXO36, MEST, MOB1A, SMARCA2, TMEM167A, MPP1, HAUS1, ATP6V0A1, C1S, FTH1, SGSM3, PLIN3, CHCHD7, MCM6, DDX46, ZNF562, GOLGA4, UBE2D3, CUL3, FDFT1, DOCK9, CTNNB1, HELLS, BZW2, ZNF30, MCFD2, CEP152, PIGC, BRD8, SIVA1, AGRN, AP1G1, NPAT, IKBKG, GABPA, HSPBP1, FLOT2, AGBL5, SDF4, ZBTB43, TVP23B, AMDHD2, RPS6KA2, EPPK1, SEC14L1, GARNL3, VPS41, ACACA, BRD2, YES1, PLXNB2, ING5, DDX41, CIZ1, RNF10, PUS3, TFPI, PRPS2, MYC, DPH2, AAAS, GDE1, PCNT, RUSC1, EXO1, SPTAN1, ZBED1, ALKBH8, CLASP1, IST1, GTPBP2, PPP4R3B, OS9, DNM2, TRANK1, NBPF26, DDX3X, XPC, HDAC6, YY1, SPSB3, SYT12, REEP2, MAN1A2, CAP1, PRKAR1A, FBXL6, CLASRP, PYCR2, SLC35A1, CYP1A1, AP1B1, HDAC7, XBP1, CDC42EP4, UBFD1, TCTN3, ITGA6, ATF7IP, TAP1, KCTD5, OXA1L, FSBP, RB1, E2F3, CPS1, ZNF224, COL12A1, WDR45B, PPP4R1, LCMT1, PHB2, LSG1, SPAG9, PSMA5, CENPT, RNF123, CLDND1, TIAM1, PTPA, NUP85, ZNF627, FAT1, SPOP, PRPF39, FBXO3, MALT1, FNIP1, AFDN, EHMT1, AP2A2, SRPK1, CDKN1A, CYB5D1, RPL13, FERMT2, TRMT6, ZNF219, SCRIB, DKK3, TMEM50B, SLC35E1, SPRYD3, DDX55, BAX, MAN2C1, SLC25A13, PABPC1, ADAM17, GLUL, TWNK, MEA1, ATG14, DNAJB1, ARRB2, SMCHD1, COPA, PRKAB1, AR, KIFBP, WWP2, NDRG1, ALDH7A1, FTO, DHCR24, LMAN2L, RABGGTA, TXNRD1, BLOC1S5, CEP350, RNASEL, HADHA, MRPL58, TASOR, CENPF, WDR18, UPRT, CTDSP1, CRLS1, DGKA, NUCB2, SLC37A3, PRXL2A, BROX, EARS2, SIPA1, HYOU1, DYNC1LI1, TOR1AIP1, TRAPPC11, ADAR, INTS4, MEGF8, DNAJA3, GLDC, COX7B, ATG4B, DHX9, CDC34, MKI67, CTNND1, DCK, ELAC2, ZNF57, CC2D2A, ATP6V1D, EXOSC5, SLC35B2, ZMYM3, AP2A1, EVPL, KIAA0930, RUFY1, MCM2, MRPS6, ZSCAN29, FNTA, TSEN15, KCTD10, CLPP, PITPNB, FKTN, E2F7, DNAJB6, DYNC1I2, DNAJC13, TNK2, MUS81, ZNF790, TMEM87B, NTHL1, FKRP, NUBPL, MIEF1, UBP1, ARHGDIB, STAT6, HBS1L, BTBD7, JRK, TSTD2, PAWR, ZBTB22, ZNF532, CDK5RAP3, PPP3CA, DCTD, COPZ1, AP1AR, KRT7, RAB34, FAH, LSM12, NBN, IPO8, MRPS27, TGFBR1, PLCB3, HIBADH, CXXC1, PRR5L, FGFRL1, PHF11, CCNB1IP1, GFUS, BCKDHA, GOLT1B, PHGDH, SNX4, WDR47, NELFE, CAMKK1, CHCHD6, SCAMP2, TRRAP, ERCC1, CCNJL, EPS8, SRSF1, CDH24, XPO7, ACSS2, RUFY2, ZNG1E, CPEB4, WDR11, AMZ2, CALM1, SUCLA2, FOCAD, CYTH1, PSMC6, ITGB5, CASP1, CTBP1, CHCHD3, ZNF480, CLIP4, SVIL, LUC7L, SHQ1, USP39, COL17A1, EIF4A2, MAD1L1, ST13, AMMECR1L, B4GALT7, NOL10, KHDC4, PPIP5K1, SPATA20, PPM1B, TBC1D16, MED29, PIGN, AIFM1, TEDC1, AP1G2, NONO, SLC6A6, TBC1D15, XPNPEP1, ERLEC1, CCNG1, TNFAIP8, SOCS6, LRBA, PSMD1, IER2, ERBB2, ZNF45, UBAC1, GRK6, NLRP2, PPP6R1, NUP50, GATB, NPHP3, EIF4EBP1, PPFIA1, PGAP3, HNRNPAB, CSTPP1, MACF1, LEPR, UQCRC1, ITGAV, EIPR1, MORC3, TMEM63B, MTMR14, UHMK1, SHMT2, LAMA3, CD83, EXOC4, CHD3, XPO6, PFKM, RNPEP, SLC25A5, TRAP1, MTCH2, WLS, KIF13A, PAPSS1, GRAMD2B, TRPM7, PSME1, SLTM, MTMR4, GCHFR, DDX42, PCYOX1L, GIGYF2, DBF4, PCCA, SMTN, TEX264, CEP85, SH3BGRL, TEAD4, PIR, C4A, LPCAT1, TATDN1, YIF1B, ZDHHC20, KMT5B, FBXL19, SLC7A2, AK3, MTERF4, SH3GL1, MBP, PIMREG, PFDN1, AP3D1, UACA, MAP2K1, SRC, TSC22D4, TRAF3IP2, ABLIM1, EFL1, FPGS, GANAB, TATDN3, PLK1, NFKBIL1, GOLPH3, H3-3B, CAPG, POP1, MATR3, GNPAT, CDK5RAP1, LGALSL, NPLOC4, PPIL1, TMEM14B, LSM1, ATP2B4, LGR4, CTPS1, SETD6, PBXIP1, LRRC41, AKR7A2, MON2, DVL2, NUDT16L1, JMJD6, TFRC, FZR1, TST, TBK1, WSB2, ARHGEF16, LIMCH1, SH2B1, SLC39A10, TICRR, ZNF24, CHN1, TCOF1, TAGLN, CYP4B1, GET3, PEX1, TSPAN4, NUCB1, ODR4, XPO1, PAK4, DTNB, VAT1, CAPN10, ALDH3A2, NFKBIB, AZIN1, YWHAZ, SEC24C, CHD4, RIOK1, HACL2, DDX5, CSRNP1, MUTYH, IL20RB, MYO10, TXNRD3, TJP2, TIMM44, BCAR3, CCNY, ZDHHC5, CALCOCO2, MBNL1, HECTD2, MRPL38, NEURL4, SLC30A6, GNA12, ARHGAP19, ATP2C1, ZNF772, TMEM161A, BUB1, NPM3, EIF4A1, RAD54B, LTA4H, NLRC5, COPS4, USP22, CCDC12, TACC3, RNF31, TXNL4B, SRA1, BLTP1, ECHDC1, TADA2A, ERCC6, AP2M1, FN3KRP, FAM216A, TNC, TADA3, CAPRIN1, TBC1D14, EXOC3, SELENBP1, COPG2, BTBD8, IFNGR2, DHX30, STRADA, PTGS1, PHF19, CCDC68, ATP13A2, INPP5B, EIF2B5, SCARB2, MIIP, ZGPAT, KRT5, NUMB, SAP30BP, EFEMP1, DARS1, THOC1, PLS1, LMNB1, XPO4, NUP160, FRMD6, SAR1B, TPI1, MCM5, HSD17B4, CTSD, GPR108, ARAP1, STXBP2, LGALS3BP, DMRTA2, NIN, EHHADH, METTL17, ABI1, FBN2, NIPA2, KHNYN, AKAP1, SOAT1, EIF5B, UTP14C, MBD1, IKBKB, RPS6KA1, TMEM59, GBE1, VPS8, SOCS4, INTS11
Column: 42003_2020_1118_MOESM3_ESM.xlsx-Supplementary_Data_3-Unnamed_1
Caption: cellular changes due to programmed cell death. The transcriptomics analysis shows differential expression of 88**1**  Supplementary Data 1–15

Genes (656): EI24, ST13, MACF1, ALDH3A2, POR, KIDINS220, ERCC6, PSME1, MOB1A, SAR1B, PAPSS1, CYP4B1, DTNB, YES1, TEX264, TXNRD3, RB1, CDC42EP4, BCKDHA, SPTAN1, YWHAZ, TAP1, NUP85, ECHDC1, PFKM, XPO6, WLS, TFPI, ZNF627, STK11IP, EIF4G1, ATP13A2, CHN1, UQCRC1, GOLGA4, PRMT5, ITGB5, KHDC4, LMAN2L, CAP1, FLOT2, IFITM2, SEPTIN2, CALCOCO2, PPT1, CIZ1, PGAP3, HADHA, DPH2, EVPL, NFKBIB, LSG1, VPS41, HIBADH, UHMK1, BTBD7, MRPL4, WSB2, SELENBP1, CEP152, SH2B1, SPATA20, MYO10, CC2D2A, SOAT1, HNRNPA1, ARRB2, RUFY1, ATP6V0A1, SMCHD1, VPS8, ZNF24, ADAM17, LAMA3, HECTD2, NUP160, MEGF8, COPZ1, IPO8, XRCC2, ZNF219, TMEM161A, NPM3, E2F7, ELF2, ZMYM3, RUFY2, MCM2, STAT6, WDR45B, CDK5RAP3, COPA, PPM1B, CASP1, TMEM63B, GPR108, DMRTA2, MRPL3, PIMREG, MRPS27, PTPA, TBC1D14, EPPK1, JRK, KIFBP, COL4A6, DCTD, KIZ, DDX42, YAP1, ZDHHC5, ARHGAP26, IST1, CLIP1, BRD2, TPRKB, NOP2, TSC22D4, MUTYH, EIF4EBP1, TMEM167A, MYLK, BAX, ACACA, TXNL4B, ZNF772, HYOU1, VAT1, WDR47, SIVA1, TEDC1, DDX5, AGRN, CTPS1, ZNG1E, MAN1A2, EIF4A1, ATG14, NUCB2, CDK5RAP1, RPL13, CCNY, EHHADH, MTMR4, XPC, RUSC1, CCNB1IP1, TRMT6, PPIP5K1, PLS1, PPFIA1, CAPN10, HDAC7, MON2, METTL17, PAWR, XPO7, FBXO36, DHX9, ZGPAT, TATDN1, PIGN, LRBA, WASHC3, TRAF3IP2, RPS6KA1, CHCHD6, PLK1, ATF7IP, COL12A1, PLXNB2, NIN, CLASP1, CTBP1, CIAO3, MPP1, FN3KRP, SLC25A5, NOL10, GNB2, MBP, AK3, KRT7, CYTH1, SUCLA2, PRR5L, SLC35A1, POLG, NLRC5, ZC3H7A, CHCHD7, SFXN5, CPEB4, LOC102724594, PLCB3, FTO, AMZ2, CEP85, CPS1, TRAP1, IPO5, EZR, STXBP2, MICU1, SPSB3, MAD1L1, TADA3, PPP3CA, NBPF26, SDF4, MTCH2, LPCAT1, ALKBH8, CHCHD3, MDN1, ABHD12, SOCS4, NUBPL, DDX3X, NUMB, THOC1, AAAS, SCYL1, AP2M1, SMARCA2, PRPF39, ZDHHC20, WDR18, NLRP2, GET3, IKBKG, DNAJA3, MALT1, SMTN, GATB, PPP6R1, TGFBR1, ATP6V1D, BLOC1S5, FNIP1, NFKBIL1, CTSD, GOLT1B, MIIP, XPO1, TRPM7, CEP128, NELFE, UPRT, TBK1, MARK3, SLC7A2, TRAPPC11, JMJD6, NPLOC4, CDKAL1, PCNT, GCHFR, KCTD10, FZR1, COPG2, PRPS2, EFL1, CSRNP1, SRSF1, ABCE1, RPS6KA2, ZSCAN29, PHGDH, FBXL6, ING5, YY1, TCTN3, PHF19, CDKN1A, MRPS6, SCAMP2, TICRR, LIMCH1, TBC1D15, TWNK, CAMKK1, AIFM1, CCDC12, TMEM87B, FLII, PRKAB1, PFDN1, ARFGAP2, MAN2C1, GLUL, GDE1, LEPR, CLDND1, TSEN15, PAM, NCAPD2, AKR7A2, ARAP1, FOCAD, RNF10, ZNF57, TXNRD1, GRAMD2B, SHMT2, KIF13A, IER2, EXO1, RNF31, TSTD2, COL17A1, SPAG9, EXOC3, CLIP4, MOGS, DNPEP, MATR3, COG2, TVP23B, OS9, EIPR1, MUS81, CAPG, BUB1, MEST, CENPF, GNPAT, USP22, TIMM44, CTDSP1, MBNL1, INTS11, SCRIB, SCARB2, SH3BGRL, RAD54B, HELLS, HNRNPAB, TMEM50B, HSPBP1, KCTD5, PCCB, CTNNB1, GNA12, MRPL38, FKRP, CLCN7, TPI1, PPP4R1, FTH1, SETD6, INTS4, MED29, MBD1, ABLIM1, PIGC, MTERF4, SEC14L1, ODR4, SAP30BP, HBS1L, EIF5B, FNTA, NUCB1, CLPP, ERLEC1, XPNPEP1, AFDN, DYNC1LI1, B4GALT7, DDX41, SLC35E1, NPAT, DNAJC13, CHD3, INPP5B, NFE2L2, DNAJB1, SRA1, TFRC, HDAC6, SLC37A3, HACL2, GRK6, CTNNA1, FGFRL1, KIAA0930, RANBP3, EPS8, BRD8, SLC30A6, RAB34, TCOF1, ZBTB22, NPHP3, BZW2, AMDHD2, DARS1, KMT5B, ZNF562, HAUS1, EFEMP1, INTS13, PSMC6, SHQ1, AR, TSPAN4, DDX46, SPIDR, KDM4C, EHMT1, EXOC4, SRP72, USP39, HSD17B4, PRXL2A, FPGS, LMNB1, ADAR, CTNND1, CCNJL, SNX4, ARHGAP19, PEX1, LCMT1, RNASEL, EIF2B5, PTPRF, BTBD8, XPO4, SOCS6, PSMD1, AP3D1, CLASRP, ARHGDIB, CAPRIN1, MCU, TMEM14B, COPS4, FBN2, SLC39A10, DDX23, TASOR, KLF16, COX7B, TRANK1, FRMD6, E2F3, GLDC, BROX, AP2A2, TACC3, ZNF224, CCDC68, LUC7L, CDH24, TSPAN5, PHB2, EIF4A2, SH3GL1, NUDT16L1, MEA1, MYC, TOR1AIP1, FSBP, CD83, MOB3C, C1QBP, CCNG1, FBXO3, POLR3E, TPM3, CDC45, RNPEP, NEURL4, CHD4, BLTP1, STRADA, LGALSL, TNK2, PDE4D, DHCR24, ITGAV, CYP1A1, ARHGEF16, CSTPP1, MIEF1, RIC8B, PCYOX1L, ZNF45, DNM2, IL20RB, ZBTB43, XBP1, ZNF30, SIPA1, SGSM3, GLS, TATDN3, MX1, PSMA5, NBN, NTHL1, DHX30, RNF123, REEP2, FAM216A, MCM6, H3-3B, RABGGTA, CEP350, AIRIM, FKTN, REXO4, DBF4, WDR11, LGR4, NUP50, TBC1D16, DNAJB6, LSM12, GBE1, C1S, GOLPH3, TNC, BCAR3, ZBED1, UTP14C, ATP2B4, YIF1B, ATP2C1, TIAM1, PNO1, C4A, DDX55, CXXC1, CSTF1, UBE2D3, RIOK1, ACSS2, TADA2A, CYB5D1, TAGLN, SRPK1, MRPL58, KRT5, GANAB, ALDH7A1, FAH, ZNF624, AP1AR, AP2A1, GARNL3, RAB5C, IFNGR2, WWP2, EFTUD2, LSM1, AMMECR1L, SLTM, UBAC1, AP1G2, SLC35B2, ERCC1, FDFT1, PITPNB, NSD2, NIPA2, MKI67, GABPA, MTMR14, GIGYF2, PYCR2, UACA, PBXIP1, CREB1, NONO, FAT1, CALM1, SRC, SEC24C, RPL17, SYT12, TRRAP, FERMT2, ATG4B, ABI1, PUS3, PPP4R3B, PIR, PRKAR1A, KHNYN, IKBKB, AKAP1, ZNF532, TJP2, TEAD4, LTA4H, SLC6A6, PLIN3, MRC2, ZNF480, LRRC41, PABPC1, MCM5, OXA1L, RETSAT, MAP2K1, EARS2, MORC3, POP1, PCCA, GTPBP2, ITGA6, DGKA, DYNC1I2, AP1B1, TMEM59, DCK, FBXL19, EXOSC5, LGALS3BP, GDI2, CUL3, NDRG1, MAIP1, SPOP, UBFD1, ELAC2, DVL2, CRLS1, PPIL1, SLC25A13, NUP93, GYS1, TNFAIP8, CDC34, GFUS, PTGS1, UBP1, AP1G1, PHF11, MCFD2, DKK3, DOCK9, PRORP, AGBL5, CENPT, ZNF790, SPRYD3, ERBB2, SVIL, SMARCD3, TST, PAK4, AZIN1
Column: 42003_2020_1118_MOESM3_ESM.xlsx-Supplementary_Data_3-Unnamed_2
Caption: cellular changes due to programmed cell death. The transcriptomics analysis shows differential expression of 88**1**  Supplementary Data 1–15

Genes (28): CDK5RAP3, COL17A1, TRRAP, FOCAD, ACSS2, BTBD7, CHD3, MCFD2, SLC37A3, SIPA1, YAP1, BRD2, FKTN, ZBED1, USP22, KIF13A, CHD4, BLTP1, AIRIM, MDN1, DNM2, CTNNB1, LAMA3, ITGAV, SRPK1, ZNF45, TADA3, NLRP2
Column: 42003_2020_1118_MOESM3_ESM.xlsx-Supplementary_Data_5-Unnamed_1; 42003_2020_1118_MOESM3_ESM.xlsx-Supplementary_Data_5-Unnamed_2
Caption: cellular changes due to programmed cell death. The transcriptomics analysis shows differential expression of 88**1**  Supplementary Data 1–15

Paper: PMC7376215 (part 1 of 2)
